Paper: PMC8009905
Gene lists read by software from the paper's tables and supplementary files (Rummagene). Names were converted to human gene symbols, whatever the organism studied; row order is not kept.

Column: 41598_2021_Article_85295.nxml--Genes
Caption: using SYBR premix Ex Taq TM (Takara). The primer sequences are shown in Table **1**  Primers for q-PCR in our studymiR-542-3PU6ILKTGF-β1Smad2VEGFMMP9COX2GAPDH
Genes (5): ILK GAPDH VEGFA MT-CO2 MMP9
